Paper: PMC13814568
Source: Rummagene, which extracts columns of genes from supplementary tables. Genes are given as human symbols even where the study used another organism, and not in the table's order.

Column: v1.xml-Table_2-Mutation_Pathway
Genes (5): BRAF, KIT, NF1, NRAS, SF3B1
